Gene lists read by software from the paper's tables and supplementary files (Rummagene). Names were converted to human gene symbols, whatever the organism studied; row order is not kept.

Genes (5): FTO, ALKBH5, METTL14, YTHDF3, METTL3
Column: fcell-11-1157797.pdf-2-Proteins

Paper: PMC10316788
